Paper: PMC11161523
Source: Rummagene, which extracts columns of genes from supplementary tables. Genes are given as human symbols even where the study used another organism, and not in the table's order.

Column: 41598_2024_Article_63972.nxml-Table_3-Replication
Genes (18): EEPD1, MAPT, MADD, NEGR1, CTNNA2, GRM7, SIM1, LINC02210-CRHR1, GRM3, GNAQ, CARMIL1, NUP160, ACO1, PAFAH1B1, JRKL, RNF5, CDH12, BRINP3
